Source: Rummagene, which extracts columns of genes from supplementary tables. Genes are given as human symbols even where the study used another organism, and not in the table's order.

Genes (12): DDR2, EGFR, EPHA3, ERBB4, FGFR2, FLT4, NTRK3, PDGFRA, PDGFRB, PDGFRL, ROR1, ROR2
Column: 41598_2021_81340_MOESM2_ESM.xlsx-Tabelle1-Screening_for_potential_targets_to_reduce_stenosis_in_bioprosthetic_heart_valves; 41598_2021_Article_81340.nxml--Gene_name
Caption: in the Gene Expression Omnibus from NCBI at https://www.ncbi.nlm.nih.gov/geo/, and can be accessed with GSE150**2**  Supplementary Table 2

Genes (2108): AADAT, AARD, AASS, ABAT, ABCA3, ABCA6, ABCB5, ABCC3, ABCC6, ABCC9, ABCD1, ABCD2, ABI3, ABI3BP, ACADL, ACKR1, ACKR3, ACOT11, ACOT2, ACOT7, ACP2, ACP5, ACRBP, ACSM5, ACSS3, ACTA2, ACTC1, ACTG2, ACTN2, ACTRT3, ADAM17, ADAM22, ADAM23, ADAM28, ADAM33, ADAMTS12, ADAMTS14, ADAMTS15, ADAMTS16, ADAMTS18, ADAMTS2, ADAMTS4, ADAMTS5, ADAMTS8, ADAMTS9, ADAMTSL1, ADAMTSL3, ADAP1, ADAP2, ADAT3, ADCY1, ADCY5, ADCY6, ADD3, ADGRA2, ADGRA3, ADGRB1, ADGRB2, ADGRB3, ADGRE1, ADGRE2, ADGRE3, ADGRG3, ADGRL3, ADH1B, ADIRF, ADISSP, ADORA3, ADRA2A, ADRA2C, ADRB2, ADSS1, ADTRP, AEBP1, AFF3, AGPAT2, AGPAT4, AGRN, AGT, AGTR1, AK4, AK5, AKAP12, AKAP19, AKR1B1, ALDH1A1, ALDH1B1, ALDH1L2, ALDH2, ALDH3A1, ALDH3B1, ALDH4A1, ALDOC, ALK, ALKBH2, ALOX15, ALOX5AP, ALPK2, ALPK3, ALPL, AMDHD1, AMDHD2, AMER2, AMIGO1, AMPD1, ANGPT1, ANGPT2, ANGPTL1, ANGPTL2, ANK2, ANK3, ANKRD1, ANKRD35, ANKRD65, ANKS1B, ANO3, ANPEP, ANTXR1, ANXA3, ANXA6, AOC3, AOX1, AP1B1, AP5B1, APBA2, APBB2, APELA, APH1B, APLNR, APOBEC3A, APOBR, APOC2, APOD, APOE, APOL4, APOLD1, AQP10, AR, ARAP1, ARAP3, ARHGAP27, ARHGAP28, ARHGAP42, ARHGAP44, ARHGEF17, ARHGEF25, ARHGEF26, ARK2C, ARMH4, ARNT2, ARRB1, ARRB2, ARSI, ASAH1, ASAP3, ASB2, ASCL2, ASNS, ASPA, ASPHD1, ASPN, ATG16L2, ATG2A, ATOSB, ATP1A2, ATP1B2, ATP1B4, ATP2B2, ATP6AP1, ATP6V0B, ATP6V0C, ATP6V0D1, ATP6V1F, AUTS2, AVPR1A, B3GNT7, B3GNT8, B4GALNT1, B4GALNT3, BAG2, BANK1, BCHE, BCL7A, BCL9, BDKRB1, BDKRB2, BEND2, BEND5, BEND6, BEST1, BGN, BHLHA15, BHLHE22, BICC1, BIRC3, BMF, BMP6, BMP7, BMPER, BMPR1B, BMX, BOC, BRINP1, BRSK1, BTLA, BTNL8, C11orf96, C12orf57, C12orf75, C14orf132, C16orf54, C16orf86, C19orf33, C1QTNF3, C1QTNF7, C1R, C1S, C1orf198, C20orf203, C21orf91, C3, C3orf70, C3orf80, C4A, C4B, C4BPB, C4orf50, C5AR1, C5AR2, C5orf46, C6, C7, C8orf34, C8orf88, CA9, CABP1, CABP4, CACNA1C, CACNA1H, CACNA1S, CACNA2D1, CACNA2D3, CACNB4, CALD1, CAMK1D, CAMK1G, CAMK2B, CAMK2N1, CAMKK1, CAP2, CAPG, CAPN11, CAPN9, CAPNS2, CASK, CASQ2, CATIP, CATSPERT, CBLN2, CBLN4, CCBE1, CCDC102A, CCDC102B, CCDC110, CCDC136, CCDC141, CCDC146, CCDC152, CCDC158, CCDC190, CCDC7, CCDC74A, CCDC8, CCDC80, CCDC81, CCDC88B, CCDC89, CCL11, CCL14, CCL19, CCL21, CCN3, CCN4, CCN5, CCND2, CCR3, CCR8, CCRL2, CCSER1, CD163L1, CD177, CD200, CD24, CD248, CD27, CD28, CD300C, CD300E, CD300LB, CD36, CD68, CD79A, CD79B, CD81, CD82, CD83, CD84, CD8A, CD9, CDC14B, CDC50B, CDCP1, CDH2, CDH3, CDH6, CDHR3, CDO1, CDON, CEACAM21, CEACAM3, CEBPA, CEBPE, CEP112, CEP70, CEP97, CERCAM, CES3, CETN3, CETP, CFAP161, CFAP184, CFAP263, CFAP300, CFAP61, CFAP69, CFAP96, CFD, CFI, CFL2, CGREF1, CHAC1, CHGA, CHI3L1, CHI3L2, CHIT1, CHL1, CHPF, CHRD, CHRDL1, CHRDL2, CHRNA1, CHRNA3, CHST1, CHST13, CHST7, CHSY3, CIB2, CILP, CILP2, CIROZ, CKMT2, CLCN7, CLDN1, CLDN7, CLEC19A, CLIC5, CLIC6, CLIP3, CLMP, CLN6, CLN8, CLSTN2, CLSTN3, CLTCL1, CMKLR2, CMTM4, CMTM5, CNIH3, CNKSR1, CNKSR2, CNN1, CNN3, CNTN4, COBLL1, COL10A1, COL11A1, COL12A1, COL13A1, COL14A1, COL15A1, COL16A1, COL19A1, COL1A1, COL1A2, COL21A1, COL23A1, COL24A1, COL27A1, COL3A1, COL4A3, COL4A4, COL4A5, COL4A6, COL5A1, COL5A2, COL5A3, COL6A3, COL6A5, COL6A6, COL8A1, COL9A2, COLQ, COMT, COMTD1, COPZ2, CORO2A, CORO6, COXFA4L2, CPA3, CPE, CPED1, CPM, CPNE5, CPPED1, CPS1, CPXM1, CPZ, CR2, CRACD, CRACR2B, CREB3L1, CREG2, CRHBP, CRIP1, CRISPLD1, CRISPLD2, CRMP1, CRYAB, CSDC2, CSF2RB, CSF3R, CSMD2, CSRNP3, CSRP2, CSTB, CTF1, CTH, CTHRC1, CTSB, CTSD, CTSE, CTSG, CTSV, CTSZ, CX3CR1, CXCL1, CXCL12, CXCL13, CXCL16, CXCL5, CXCR1, CXCR2, CXXC4, CYB561A3, CYBA, CYP27A1, CYP2S1, CYP39A1, CYP46A1, CYP4F12, CYP4F3, CYP7B1, CYS1, CYSLTR1, CYTL1, DAAM2, DACT1, DACT3, DAGLA, DAGLB, DAPK1, DCBLD2, DCC, DCLK1, DCN, DCSTAMP, DDIT4L, DDR2, DDX60L, DEDD2, DENND1C, DENND2A, DEPTOR, DERL3, DES, DGAT2, DHH, DIO2, DIPK1A, DIPK1B, DIPK2B, DKK2, DLEU7, DLG2, DLG3, DLG5, DLL4, DMD, DMKN, DMPK, DNAH11, DNAI4, DNAJB4, DNAJC22, DNALI1, DNASE1L1, DNASE1L3, DNASE2B, DOC2A, DOCK3, DOCK4, DOK3, DOK6, DOP1B, DPEP1, DPEP2, DPEP3, DPT, DPY19L2, DSEL, DSG2, DSP, DSTN, DTWD1, DTX3, DUSP26, DYNC2H1, DYNC2I1, DYNC2LI1, DYNLT4, DYNLT5, DZIP1, DZIP3, E2F5, EBF1, EBF2, EBF3, ECE1, ECEL1, ECM2, ECRG4, EDARADD, EDIL3, EDN1, EDNRA, EEPD1, EFCC1, EFEMP2, EFHD1, EFNB3, EFR3B, EFS, EGF, EGFL6, EGFLAM, EGFR, EGLN3, EGR1, EHBP1, EID2B, ELAPOR2, ELOVL2, ELOVL7, EMID1, EMILIN1, EMILIN2, EN1, ENAH, ENG, ENHO, ENO3, ENPEP, ENPP1, ENPP2, ENPP5, ENTREP2, EPB41L1, EPB41L4B, EPDR1, EPHA3, EPHX2, EPS8L2, ERBB4, ERRFI1, ESR2, ESRP2, ESRRA, ESRRG, ETS1, ETV1, EVC, EVC2, EXPH5, F11R, F12, F13A1, F3, FABP3, FAM110A, FAM110C, FAM131B, FAM135B, FAM13C, FAM167B, FAM177B, FAM180A, FAM184A, FAM227B, FAM229B, FAM241A, FAM78B, FANK1, FAP, FAT2, FAT4, FBLIM1, FBLN1, FBLN5, FBN1, FBXO27, FBXO32, FBXO41, FBXW7, FCER1A, FCGBP, FCGR2B, FCGR3B, FCRL2, FCRL5, FCRLA, FER1L6, FERMT1, FERMT2, FERMT3, FEZ1, FFAR2, FFAR4, FGD2, FGD5, FGF1, FGF12, FGF13, FGF14, FGF5, FGF7, FGF9, FGFR2, FGR, FHL1, FHL2, FHL5, FHOD3, FIBIN, FIGN, FILIP1, FILIP1L, FKBP11, FKBP14, FKBP7, FLG, FLNC, FLT3, FLT4, FMNL2, FMO1, FMO2, FMO3, FMOD, FNDC1, FOLH1, FOLR1, FOXF2, FOXG1, FOXL1, FOXP2, FOXS1, FPGT-TNNI3K, FPR1, FPR3, FRA10AC1, FRAT1, FRAT2, FREM1, FRK, FRMD6, FRZB, FST, FSTL3, FTCDNL1, FTH1, FTL, FURIN, FXYD1, G6PD, GAA, GAB1, GABRD, GABRE, GAL3ST4, GALNS, GALNT16, GALNT17, GALNT3, GALNT5, GALNT6, GAP43, GARNL3, GAS1, GAS2L1, GASK1A, GATA2, GATA4, GATA5, GCHFR, GCLC, GCNT4, GCOM1, GDF10, GDF15, GDNF, GEM, GFI1B, GFPT2, GGA1, GGT1, GGT5, GHR, GJA5, GJB2, GLDN, GLI2, GLI3, GLIPR2, GLIS1, GLIS2, GLP2R, GLRB, GLRX, GLT1D1, GLT8D2, GMIP, GMPR, GNAI1, GNAL, GNAO1, GNAZ, GNB1L, GNB3, GNG3, GNG7, GOLGA8B, GOLGA8H, GOLGA8M, GOLM1, GP1BB, GP6, GP9, GPA33, GPBAR1, GPC1, GPC2, GPC3, GPC6, GPIHBP1, GPLD1, GPM6A, GPM6B, GPNMB, GPR137B, GPR150, GPR171, GPR176, GPR183, GPR35, GPR37L1, GPR63, GPR68, GPR85, GPR88, GPRASP1, GPRASP2, GPRC5C, GPX1, GPX3, GPX7, GPX8, GRAMD2B, GRIA1, GRIA2, GRID2, GRIP1, GRK6, GRM1, GRM7, GRM8, GRN, GSC, GSTA4, GSTM2, GSTM3, GSTM5, GUCY1A1, GUCY1A2, GUCY1B1, GUCY2D, GULP1, GUSB, GXYLT2, GYG2, GZMA, H1-3, H2BC14, H2BC3, H3C12, H3C8, H4C13, H4C3, H4C4, H4C6, HAL, HAPLN4, HBA1, HBA2, HBB, HECW1, HECW2, HEMGN, HEPH, HES2, HEYL, HGD, HGF, HHAT, HHIP, HIF3A, HILPDA, HLA-DOB, HLF, HMOX1, HOMER1, HOOK1, HOPX, HOXA3, HOXA4, HOXB3, HOXB4, HOXD1, HOXD3, HOXD8, HOXD9, HPCAL1, HPS6, HPSE, HRC, HRK, HS3ST1, HS3ST2, HSD11B2, HSD17B14, HSD17B6, HSPA12A, HSPA4L, HSPB2, HSPB6, HSPB7, HTR1B, HTRA3, HTRA4, HUNK, HVCN1, HYAL1, HYAL2, HYDIN, HYKK, ID4, IFI30, IFITM1, IFT57, IFT81, IGDCC4, IGF1, IGF2R, IGFBP2, IGFBP4, IGFBP5, IGFBP7, IGFBPL1, IGLL5, IGSF21, IGSF22, IL12RB2, IL13RA2, IL17RE, IL1R2, IL20RA, IL2RA, IL33, IL33R, IL34, IL6R, IL7R, IMPA2, INHBA, INHBB, INKA2, INPP4B, INSM1, INSRR, INTU, IQCJ-SCHIP1, IQUB, IRAG1, IRAK1, IRF4, IRF5, IRF6, IRF8, IRS1, IRX2, ISLR, ISM1, ITGA1, ITGA11, ITGA2, ITGA2B, ITGA7, ITGA8, ITGA9, ITGAX, ITGB1BP2, ITGB3, ITGB8, ITGBL1, ITIH3, ITIH5, ITM2C, JAKMIP2, JAM3, JCHAIN, JPH2, JSRP1, KALRN, KANK2, KCNA10, KCNA5, KCNAB1, KCNAB2, KCNC3, KCND2, KCND3, KCNE1, KCNE4, KCNF1, KCNH4, KCNJ1, KCNJ2, KCNJ3, KCNJ5, KCNJ6, KCNJ8, KCNK1, KCNK13, KCNK15, KCNK17, KCNK3, KCNMB4, KCNN3, KCNQ1, KCNQ4, KCNQ5, KCNS1, KCNS3, KCP, KHDC1, KHDRBS3, KIAA0319, KIAA0930, KIAA1217, KIAA1755, KIF19, KIF26B, KIT, KLF12, KLHDC8B, KLHL13, KLHL14, KLHL27, KLRB1, KLRK1, KMT5C, KPNA5, KREMEN2, KRT14, KRT16, KRT17, KRT18, KRT31, KRT7, KRT8, KRT86, L1CAM, L1TD1, L3MBTL4, LAMA2, LAMA3, LAMA4, LAMB3, LAMC1, LAMP5, LAPTM5, LAT2, LAX1, LAYN, LBH, LBX2, LCN2, LDB3, LDHD, LDOC1, LEF1, LFNG, LGALS12, LGALS9, LGI1, LGI4, LGMN, LGR6, LHFPL2, LHFPL6, LHX9, LILRA1, LILRA2, LILRA5, LILRA6, LILRB2, LILRB3, LILRB5, LIMS4, LINC02798, LINGO3, LIPA, LIPN, LITAF, LMCD1, LMO7, LMOD1, LMTK1, LNP1, LNX1, LOC122455342, LOC124900286, LOC400499, LONRF2, LONRF3, LOX, LOXL1, LOXL4, LPAR2, LPAR3, LPAR5, LPCAT2, LPL, LPP, LRATD1, LRATD2, LRCH2, LRFN1, LRFN4, LRFN5, LRG1, LRP2BP, LRP3, LRP5, LRP6, LRRC1, LRRC10B, LRRC15, LRRC17, LRRC18, LRRC4C, LRRC8D, LRRCC1, LRRN1, LRRN4CL, LSAMP, LSP1, LSR, LTBP1, LTBP2, LTBP3, LUM, LURAP1L, LUZP2, LY6H, LYL1, LYPD2, LYRM1, LYVE1, LZTS1, MACC1, MAFB, MAGED1, MAGED4B, MAGEL2, MAGI1, MAGI2, MALRD1, MAMDC2, MAOB, MAP1A, MAP1B, MAP1LC3B2, MAP3K11, MAP4K2, MAP6, MAP9, MAPK10, MAPKAPK3, MARCHF2, MARCHF4, MARK1, MATK, MATN3, MBOAT1, MBOAT7, MCEE, MCEMP1, MCHR1, MCOLN1, MCOLN3, MCRIP2, MDFI, MDGA1, MDK, ME2, MEFV, MEIS1, MEIS3, MELTF, MEOX1, MEOX2, MERTK, METAP1D, METTL24, MFAP2, MFAP4, MFAP5, MFGE8, MFSD1, MFSD12, MFSD6, MGARP, MGAT1, MGLL, MGP, MICAL1, MICU3, MID1IP1, MINAR1, MINK1, MIXL1, MKX, MLIP, MLPH, MMD, MMP11, MMP23B, MMP25, MOCOS, MOCS1, MORC4, MOXD1, MPIG6B, MPL, MPP2, MPP7, MRAP2, MRGPRF, MROH1, MROH7, MRPL41, MS4A1, MS4A14, MS4A6E, MS4A7, MSR1, MSRB3, MSX2, MT1E, MTHFS, MTSS2, MUC3A, MUSTN1, MXRA5, MXRA7, MXRA8, MYBL1, MYBPC3, MYH1, MYH10, MYH11, MYH14, MYH4, MYL5, MYL9, MYLK, MYO18B, MYO1B, MYO1F, MYO1G, MYO5C, MYOCD, MYOM1, MYRF, MYRFL, MYZAP, MZB1, N4BP3, NAALADL2, NACC1, NAGLU, NAGPA, NALCN, NALF1, NAP1L3, NAV3, NBEAL1, NCALD, NCAM2, NCEH1, NCF1, NCMAP, NDN, NDRG4, NECAB1, NECTIN4, NEGR1, NEO1, NET1, NETO1, NEURL1B, NEURL3, NEXMIF, NEXN, NFAM1, NFASC, NFATC4, NFE2, NFIB, NFIX, NFYB, NGF, NGFR, NHERF2, NHS, NHSL3, NICOL1, NID1, NID2, NKD1, NKPD1, NLGN2, NLGN4X, NLRP12, NMNAT2, NNMT, NOS2, NOTCH3, NOVA1, NOX4, NOXA1, NPAS4, NPHP1, NPNT, NPY1R, NPY2R, NR2F2, NR5A2, NR6A1, NREP, NRG1, NRG2, NRIP2, NRK, NRXN2, NT5DC3, NTF3, NTM, NTRK3, NUCB2, NUDT11, NUDT14, NUGGC, NXPH3, NXPH4, OBSL1, OGN, OLFML1, OLFML2B, OLR1, OPLAH, OR51E1, OR51E2, OR52K2, OSBPL10, OSCAR, OSMR, OSR1, OSR2, OTOA, OTOF, OTUD7B, OXCT1, OXTR, P2RX4, P2RY11, P2RY2, P3H3, PABPC4L, PABPC5, PACC1, PADI2, PADI4, PAIP2B, PAK3, PALM2AKAP2, PALS2, PAPPA2, PAQR4, PAQR7, PARD3, PARD3B, PARD6G, PARM1, PARVA, PARVG, PASK, PAWR, PBX1, PCDH11X, PCDH18, PCDH7, PCDH9, PCDHB12, PCDHB16, PCDHB3, PCDHB4, PCDHGA1, PCDHGA2, PCDHGA3, PCDHGA4, PCDHGA5, PCDHGB1, PCDHGB2, PCLO, PCOLCE, PDE11A, PDE1A, PDE1C, PDE2A, PDE3A, PDE4C, PDE5A, PDGFB, PDGFC, PDGFD, PDGFRA, PDGFRB, PDGFRL, PDIA5, PDK1, PDLIM1, PDLIM3, PDZK1IP1, PDZRN3, PDZRN4, PEAK3, PECAM1, PEG10, PELI1, PELO, PF4, PF4V1, PFDN4, PFN2, PGAP1, PGAP4, PGBD5, PGF, PGLYRP1, PGM5, PGR, PHGDH, PHLDB2, PHOSPHO1, PHYHD1, PI15, PI3, PIEZO2, PIGY, PIK3R5, PILRA, PIM2, PIPOX, PIWIL2, PKD2, PKDCC, PKIG, PKNOX2, PLA2G15, PLA2G2A, PLA2R1, PLAAT4, PLAC9, PLBD1, PLCB2, PLCE1, PLCH1, PLCL1, PLCXD3, PLD3, PLEK2, PLEKHA4, PLEKHA5, PLEKHG4B, PLEKHG6, PLEKHH2, PLEKHS1, PLIN5, PLN, PLOD2, PLP1, PLPPR4, PLS3, PLXDC1, PLXNA2, PLXNB1, PNCK, PNMA2, PNOC, PNPLA1, PNPLA6, PODN, PODNL1, PODXL, POF1B, POGLUT2, POGLUT3, POLR2M, POMC, POPDC1, POR, POSTN, POU2AF1, POU6F2, PPA1, PPAN-P2RY11, PPARG, PPBP, PPFIA2, PPM1E, PPM1H, PPM1L, PPP1R12B, PPP1R14A, PPP1R3C, PRAM1, PRDM16, PRDM5, PRELP, PREX2, PRG4, PRICKLE2, PRKAA2, PRKAG3, PRKAR1B, PRKAR2B, PRKD1, PRKG1, PRKG2, PRND, PROM1, PRR16, PRR33, PRRT2, PRRX1, PRRX2, PRSS16, PRSS23, PRSS33, PRSS35, PRSS36, PRSS51, PRTFDC1, PRTG, PSAP, PSEN2, PTAFR, PTCH1, PTCRA, PTGER3, PTGER4, PTGFR, PTGS1, PTH1R, PTK2B, PTK6, PTK7, PTN, PTP4A3, PTPN13, PTPN21, PTPRB, PTPRD, PTPRR, PTPRU, PTPRZ1, PWWP2B, PXDNL, PXYLP1, PYCR1, PYGO1, QSOX1, RAB23, RAB27B, RAB36, RAB3B, RAB3C, RAB42, RAB44, RAB7B, RAB9B, RAET1E, RALGPS2, RAMP1, RANBP17, RANBP3L, RAPSN, RARB, RARRES2, RASD2, RASGRP3, RASGRP4, RASL10A, RASL11A, RASL12, RASSF6, RBFOX1, RBFOX2, RBM20, RBM24, RBMS3, RBP1, RBP4, RBP5, RBPMS, RCAN2, RCVRN, REEP1, REEP2, RELL2, RELT, REM1, REM2, RENBP, RERG, RFPL2, RFTN2, RFX8, RGMA, RGN, RGS12, RGS16, RGS17, RGS18, RGS19, RGS22, RGS4, RGS5, RGS7BP, RHO, RHOD, RIMBP2, RIMBP3B, RIMS3, RIN3, RIPK4, RMDN3, RNF128, RNF135, RNF144A, RNF152, RNF180, RNF207, RNPEPL1, ROBO1, ROBO2, ROR1, ROR2, RORA, RORB, RPGRIP1L, RPL17, RPL21, RPL22, RPL34, RPL39L, RPS15A, RPS18, RPS27, RPS3A, RPS6KA2, RPS6KL1, RPS8, RSPO2, RSPO3, RTKN2, RTN4R, RUNDC3B, RXFP1, RXRA, RYR2, S100A12, S100A13, S100A8, S100B, S100P, S1PR3, SAA1, SACK1D, SACK1F, SACK1H, SALL2, SALL3, SAMD3, SAMHD1, SARDH, SAT1, SCAMP5, SCARA5, SCARF1, SCARF2, SCD, SCG2, SCGB3A2, SCN10A, SCN2B, SCN3A, SCN7A, SCRG1, SCTR, SCUBE2, SCUBE3, SDC1, SDC2, SDK1, SDR42E1, SEC11C, SEC16B, SELENOP, SELP, SEMA3A, SEMA3C, SEMA3D, SEMA5B, SEMA6D, SEPTIN4, SERINC2, SERP2, SERPINA3, SERPINF1, SERPING1, SERPINH1, SERPINI1, SETBP1, SFRP1, SFRP2, SFRP4, SGCA, SGCD, SGCE, SGIP1, SGSH, SH2B3, SH2D1A, SH2D1B, SH2D4A, SH2D4B, SH3BGR, SH3BP2, SH3D19, SH3RF2, SHC3, SHISAL1, SHROOM3, SIGLEC1, SIGLEC11, SIGLEC14, SIGLEC16, SIGLEC5, SIGLEC9, SIRPA, SIRPB1, SIRPD, SIRT6, SIX1, SIX4, SIX5, SKA2, SLC10A6, SLC11A1, SLC13A3, SLC14A1, SLC14A2, SLC15A3, SLC16A13, SLC16A14, SLC16A2, SLC16A3, SLC16A5, SLC16A6, SLC16A7, SLC16A9, SLC1A2, SLC1A7, SLC22A1, SLC22A15, SLC22A3, SLC22A4, SLC24A3, SLC24A4, SLC25A20, SLC25A23, SLC25A27, SLC25A37, SLC25A4, SLC26A11, SLC29A3, SLC2A12, SLC31A2, SLC35C1, SLC35F6, SLC36A1, SLC37A2, SLC38A1, SLC38A11, SLC38A5, SLC39A11, SLC39A14, SLC43A2, SLC44A3, SLC45A3, SLC46A2, SLC47A1, SLC48A1, SLC49A3, SLC4A3, SLC4A4, SLC4A8, SLC51B, SLC5A5, SLC67A1, SLC68A1, SLC6A1, SLC6A12, SLC6A4, SLC6A6, SLC6A7, SLC6A9, SLC7A14, SLC7A8, SLC8B1, SLC9A3, SLCO1C1, SLCO5A1, SLFN12L, SLIT1, SLIT2, SLIT3, SMAD1, SMAD6, SMARCA1, SMIM10, SMIM10L2B, SMIM3, SMIM35, SMIM43, SMO, SMOC2, SMTN, SMTNL2, SNAI2, SNAI3, SNAP25, SNCA, SNED1, SNN, SNTB1, SNX10, SOBP, SOCS2, SOCS5, SOD3, SORBS1, SORBS2, SORCS1, SORL1, SOWAHD, SOX11, SOX5, SOX9, SP6, SPAG16, SPAG4, SPARC, SPARCL1, SPATS2, SPEG, SPI1, SPIB, SPIC, SPINT1, SPOCK1, SPON1, SPRING1, SPRY1, SPRY4, SPSB1, SPSB4, SRD5A3, SSC4D, SSPN, SSR4, SSTR2, ST14, ST3GAL6, ST6GAL2, ST6GALNAC2, ST6GALNAC5, ST8SIA1, STAB2, STAP1, STC1, STC2, STEAP1, STEAP2, STEAP3, STEAP4, STK32A, STMN2, STMN3, STON1, STON1-GTF2A1L, STXBP2, STXBP6, SUGCT, SULT1B1, SUSD2, SUSD5, SVEP1, SVIL, SYBU, SYDE2, SYNDIG1, SYNM, SYNPO2, SYT12, SYT17, SYT2, SYT4, SYTL2, TACC2, TACR1, TAGLN, TAGLN2, TARS3, TAS1R3, TASP1, TBC1D19, TBC1D2, TBX1, TBX15, TBX18, TBX2, TBX3, TCEA3, TCEAL7, TCF21, TCF7L1, TCIRG1, TDP2, TDRP, TEAD1, TEAD3, TECTA, TEKTIP1, TENM3, TENT5B, TENT5C, TET1, TEX15, TFCP2L1, TFPI, TGFB1I1, TGFB3, TGFBR3, THBS1, THBS2, THBS4, THEM6, THEMIS, THPO, THSD7A, THUMPD2, THY1, TIGD7, TIMP1, TIMP3, TJP1, TLDC2, TLL1, TM4SF19, TM6SF1, TM6SF2, TMBIM1, TMC7, TMEM102, TMEM114, TMEM119, TMEM127, TMEM130, TMEM132A, TMEM132B, TMEM132E, TMEM150B, TMEM154, TMEM164, TMEM178A, TMEM200A, TMEM200B, TMEM217, TMEM233, TMEM236, TMEM237, TMEM255A, TMEM255B, TMEM26, TMEM263, TMEM265, TMEM37, TMEM40, TMEM63C, TMEM72, TMEM74B, TMEM86A, TMEM8B, TMEM98, TMIGD3, TNC, TNF, TNFAIP2, TNFRSF10C, TNFRSF11B, TNFRSF17, TNFRSF19, TNFSF18, TNFSF4, TNNI3K, TNR, TOX, TPD52L1, TPH1, TPM1, TPM2, TPO, TPPP, TPRG1, TPT1, TPTE2, TRAM1L1, TREM2, TREML1, TREML2, TREML4, TRHDE, TRIB2, TRIL, TRIM14, TRIM2, TRIM55, TRIM58, TRIM59, TRIM9, TRMT9B, TRPC1, TRPC4, TRPC6, TRPM3, TRPM6, TRPM8, TRPV2, TRPV3, TRPV6, TSHZ2, TSLP, TSPAN15, TSPAN5, TSPO, TSPYL2, TST, TTC7A, TTLL7, TTN, TUB, TUBA8, TUBB1, TWIST1, TWIST2, TYROBP, UACA, UBASH3B, UBE2QL1, UBXN10, UBXN11, UCP2, UGDH, UGT2B17, UNC13C, UNC13D, UNC5A, UNC5C, UNC80, UNC93B1, USP53, VASH1, VASN, VAT1, VCAM1, VCAN, VEGFC, VGLL3, VIPR2, VLDLR, VMO1, VSIG10L, VSTM4, VWA1, VWCE, WASF3, WDR91, WFDC1, WNT2, WT1, WTIP, XBP1, XCL1, XG, XIRP1, YAP1, ZC3H12B, ZDBF2, ZDHHC11, ZDHHC11B, ZDHHC24, ZEB1, ZFHX4, ZFP2, ZFP37, ZFPM2, ZFYVE9, ZMYND15, ZNF185, ZNF215, ZNF286A, ZNF365, ZNF385D, ZNF391, ZNF442, ZNF454, ZNF467, ZNF471, ZNF483, ZNF501, ZNF502, ZNF507, ZNF519, ZNF532, ZNF608, ZNF665, ZNF704, ZNF710, ZNF727, ZNF793, ZNF827, ZNF853, ZNF860, ZNF91, ZSCAN23
Column: 41598_2021_81340_MOESM1_ESM.xlsx-sheet-Screening_for_potential_targets_to_reduce_stenosis_in_bioprosthetic_heart_valves
Caption: in the Gene Expression Omnibus from NCBI at https://www.ncbi.nlm.nih.gov/geo/, and can be accessed with GSE**1**  Supplementary Table 1

Paper: PMC7843970 (part 1 of 2)
